Paper: PMC12213038
Gene lists read by software from the paper's tables and supplementary files (Rummagene). Names were converted to human gene symbols, whatever the organism studied; row order is not kept.

Column: 9595651.f2.xlsx-Sheet1-Unnamed_2
Genes (46): AIF1, ATP6V1G2, B3GALT4, BTN3A2, CD164, CSNK2B, CUTA, DDAH2, DXO, EHMT2, FLOT1, GTF2H4, HLA-B, HLA-DMB, HLA-DOA, HLA-DOB, HLA-DPB1, HLA-DQA1, HLA-DQA2, HLA-DQB1, HLA-DRA, HLA-DRB1, HLA-DRB5, HSPA1B, HSPA1L, ID1, IER3, LST1, MAPK3, MICA, NCR3, PGBD1, POLR1H, PSMB8, REL, SKIC2, TAP2, TAPBP, TCP11L2, TNF, VARS2, VPS52, WHR1, ZBTB22, ZKSCAN4, ZSCAN16

Column: 9595651.f3.xlsx-Sheet1-Unnamed_1; 9595651.f3.xlsx-Sheet1-Unnamed_3
Genes (10): BTN3A2, CD164, FLOT1, HLA-DMB, HLA-DRA, HSPA1L, MAPK3, SKIC2, VARS2, ZSCAN16

Column: 9595651.f6.xlsx-Sheet1-Supplementary_Table_6_differentially_expressed_genes_DEGs_of_platelet_transcriptome_in_patients_with_SLE_GSE226147_logFC_0_5_and_adj_P_Val_0_05
Genes (1616): AAK1, AARS1, ABCA3, ABCA7, ABCC3, ABHD10, ABHD11, ABHD4, ABITRAM, ABLIM3, ABTB3, ACAA2, ACADM, ACADVL, ACCS, ACOT7, ACRBP, ACSL4, ACTA2, ACTB, ACTN1, ACTN4, ACTR10, ACTR2, ACTR6, ACVR1, ACVR2A, ADAM10, ADAM8, ADAR, ADAT2, ADGRE5, ADH5, ADNP, ADRM1, AGBL3, AGO2, AGPAT1, AGTRAP, AHCTF1, AHCYL2, AIDA, AIMP1, AK9, AKAP7, AKT1, ALDH16A1, ALDOA, ALG8, ALKBH3, ALMS1, ALOX5AP, AMD1, AMDHD2, AMMECR1, ANAPC13, ANGPT1, ANK1, ANKIB1, ANKRD28, ANKRD36, ANKRD36C, ANXA11, AP1G1, AP2A1, AP3M1, AP5M1, APBA3, APEX1, APH1A, APOBEC3A, APOL6, APOOL, APP, APPL1, APRT, ARAP1, ARCN1, ARF1, ARFGAP2, ARFRP1, ARHGAP1, ARHGAP4, ARHGAP5, ARID1A, ARID3A, ARID3B, ARID5A, ARL13B, ARL2, ARL6IP1, ARLN, ARMC1, ARMC3, ARMCX5-GPRASP2, ARPC1A, ARPC1B, ARPC4, ARPP19, ARSA, ARSK, ASPH, ATF6B, ATF7IP2, ATG4A, ATG4D, ATG5, ATN1, ATOSB, ATOX1, ATP13A4, ATP1B3, ATP2A3, ATP5F1D, ATP5IF1, ATP5MK, ATP6AP1, ATP6V0B, ATP6V0D1, ATP6V1C1, ATP6V1D, ATP8B2, ATPAF1, ATRX, ATXN10, ATXN7L3, AUP1, AURKAIP1, AZI2, AZIN1, B3GNT2, B9D2, BAMBI, BANK1, BAP1, BAX, BAZ1A, BAZ2A, BAZ2B, BBIP1, BBLN, BBOF1, BCAP31, BCL2L1, BCL7B, BCOR, BET1L, BEX3, BIRC3, BLMH, BLVRB, BMAL2, BORCS6, BORCS7, BRMS1, BSG, BST2, BTBD1, BTN2A1, BUB1, BZW2, C11orf68, C11orf71, C14orf119, C19orf25, C1orf216, C1orf87, C21orf58, C4orf33, C5orf22, C6orf62, CAB39, CAB39L, CACYBP, CALM2, CALM3, CAMTA2, CAND1, CAPN1, CAPN8, CAPZA1, CARD19, CARS1, CBFA2T3, CBFB, CBX3, CC2D1B, CCAR1, CCDC107, CCDC12, CCDC14, CCDC146, CCDC148, CCDC15, CCDC174, CCDC18, CCDC30, CCDC68, CCDC7, CCDC85B, CCDC88A, CCDC90B, CCNB1IP1, CCP110, CCRL2, CCT8, CD151, CD164, CD300A, CD63, CD74, CD82, CD99, CD99L2, CDA, CDC27, CDK16, CDK2AP1, CDK2AP2, CDK4, CDK5RAP2, CDKN1A, CDV3, CENPE, CENPT, CEP162, CEP290, CEP295, CEP85L, CERT1, CETN2, CETP, CFAP68, CFL1, CFLAR, CHCHD7, CHD9, CHERP, CHMP1A, CHMP2A, CHMP2B, CHTF8, CIC, CIMAP1B, CIRBP, CLCN3, CLEC11A, CLEC1B, CLEC2B, CLHC1, CLIC1, CLIC4, CLK3, CLN6, CLU, CMIP, CMPK2, CMTM5, CNIH1, CNN2, CNOT10, CNOT3, CNOT7, CNP, CNTRL, COA5, COG5, COG6, COMMD6, COMT, COPS2, COQ5, COQ7, CORO1A, CORO1B, COX6B1, COX7A2, COX7C, COXFA4, CPA6, CPEB2, CPM, CPNE3, CPNE5, CPSF2, CRAT, CREB5, CRELD1, CRIPT, CRTC2, CRYM, CRYZL1, CSF2RB, CSF3R, CSNK1D, CSNK1G3, CSPP1, CSRNP1, CST3, CSTB, CTBS, CTCF, CTNNAL1, CTNS, CTR9, CTSA, CTSD, CTSZ, CUL3, CUL4B, CUL5, CWC27, CWF19L2, CXCR1, CXXC4, CYB5R3, CYBA, CYBC1, CYC1, CYP19A1, CYP3A5, CYTH2, DAGLB, DAP, DAPK3, DARS1, DAXX, DCAF11, DCAF6, DCBLD2, DDIT3, DDX1, DDX18, DDX21, DDX46, DDX50, DEDD2, DENND5A, DEPDC4, DEPP1, DGAT2, DGCR2, DGLUCY, DHX15, DHX36, DIDO1, DIP2B, DLG1, DLK1, DLST, DMTN, DMXL1, DNAAF11, DNAH12, DNAI4, DNAJC10, DNAJC19, DNAJC2, DNAJC21, DNAJC4, DNAL4, DNM1L, DNMT3A, DOK1, DOK2, DOK6, DOLPP1, DONSON, DPF2, DPM1, DPM2, DPP8, DRAP1, DUSP1, DUSP11, DUSP19, DYM, DYNC2I2, DYNLT5, DYRK1A, DYSF, DZIP3, E2F4, E2F6, EAF2, EBF1, ECE1, ECH1, ECHDC1, EDEM2, EEF1AKMT2, EEF1B2, EFHC1, EFHC2, EGFL7, EGLN1, EHD1, EHD2, EIF1AX, EIF2AK2, EIF2S2, EIF3E, EIF3H, EIF4E3, EIF5A, ELAPOR2, ELMOD2, ELOVL6, ELP2, EMC3, EML6, EMP3, ENKUR, ENO1, ENTHD1, EPSTI1, ERCC1, ERCC6L2, ERGIC1, ERLEC1, ERVK3-1, ESAM, ESCO1, ESF1, ESS2, ESYT2, ETFB, ETNK1, ETS1, EXOC5, EXOC7, EXOSC4, EXOSC5, EXTL2, F8, FAAP20, FADS2, FAH, FAM107B, FAM110A, FAM133B, FAM13B, FAM149B1, FAM174C, FAM193B, FAM219B, FAM234A, FBRS, FBXL13, FBXO15, FBXO21, FBXO48, FCF1, FCGR3B, FERMT3, FES, FFAR2, FGD4, FHIP2B, FHL3, FKBP1C, FKBP3, FLII, FLNA, FLOT1, FMO1, FMO5, FN3K, FNDC11, FOSL1, FOXN3, FPGT, FPR1, FPR2, FRMD3, FTH1, FTL, FUNDC1, FURIN, FUT1, FXYD5, FYN, FZR1, G2E3, GAB2, GABARAP, GADD45G, GAK, GALC, GALNT1, GALNT2, GALR1, GART, GAS2, GAS2L1, GATA1, GATA2, GATAD2A, GBP1, GBP5, GCLM, GFI1B, GFM2, GGTA1, GINM1, GIT1, GLB1, GLIPR2, GLRX3, GLYAT, GLYATL1, GMFG, GMIP, GNA15, GNAI2, GNAQ, GNG5, GNG8, GNL3, GNPDA2, GNPTAB, GOLT1B, GON7, GOSR1, GP5, GP6, GP9, GPATCH11, GPBP1, GPI, GPN3, GPR180, GPX1, GPX4, GRAMD1A, GRAP2, GRHPR, GRK2, GRK5, GRN, GRSF1, GSKIP, GSPT1, GTF2H5, GTF3C5, GTF3C6, GTPBP1, GTPBP2, H1-2, H2AC17, H2BC12, H2BC13, H2BC17, H2BC3, H2BC5, H3-3B, H3-5, H3C12, H4C11, H4C12, H4C4, H4C9, HACD4, HAT1, HAUS6, HBA1, HBQ1, HCFC1R1, HDAC2, HDAC5, HDGFL3, HDHD2, HECTD4, HELQ, HEMGN, HERC4, HERC6, HEXA, HEXIM2, HFE, HGD, HGS, HIBCH, HINT3, HIPK2, HLA-A, HLA-C, HLA-E, HLA-F, HMG20B, HMGN1, HMGN3, HMGN5, HPGD, HPRT1, HPS1, HS1BP3, HSF1, HSH2D, HSP90AA1, HSPA6, HSPB1, HSPH1, IARS1, ICAM2, ID2, IDE, IER2, IFI27, IFI27L2, IFI35, IFI44L, IFI6, IFIH1, IFIT1, IFIT2, IFIT3, IFIT5, IFITM1, IFITM2, IFITM3, IFNGR2, IFT25, IFT70A, IFT74, IFT81, IFT88, IGF1R, IL17RA, IL1RN, ILRUN, IMP3, IMPACT, IMPDH1, INF2, INIP, INKA1, INKA2, INTS5, INTS8, IP6K1, IPO5, IQGAP2, IRAK2, IRAK4, IRF1, IRF3, IRF7, IRF9, ISG15, ISG20, ITGA2B, ITGA5, ITGAX, ITGB1BP1, ITPRIP, ITSN1, IVNS1ABP, JMJD6, JMJD8, JUNB, KBTBD2, KCNJ15, KCNMB4, KCTD11, KCTD13, KDM6A, KDM6B, KEL, KIF2A, KIF3A, KIFAP3, KIFC3, KLF11, KLF6, KLHDC8B, KLHL2, KLHL28, KLHL6, KLHL7, KLHL8, KMT2D, KPNA3, KPNA5, KRABD4, KRIT1, KRR1, KSR1, KTN1, LAMA2, LAMP2, LAMTOR4, LAP3, LARP1, LARP1B, LARS1, LATS2, LCA5, LDAH, LDHB, LDLRAP1, LEPR, LGALS1, LGALS12, LGALS3BP, LGR4, LIG4, LILRB3, LMAN2, LMNA, LMO2, LRP10, LRPPRC, LRRC25, LRRC32, LRRC40, LRRC8A, LSM5, LSM6, LST1, LUC7L2, LY6E, LY6G6F, LY96, LYL1, LYPLA2, LYPLAL1, LYSMD3, LYSMD4, MACROD2, MAD2L1BP, MADD, MAF1, MAFG, MAGOHB, MAGT1, MAML3, MAN1A2, MAN2B1, MAP1A, MAP1LC3B2, MAP2K3, MAP3K13, MAP3K2, MAP4K2, MAP7D3, MAVS, MBD4, MBD5, MBD6, MBOAT2, MBOAT7, MCFD2, MCM2, MCM3AP, MCOLN1, MCRIP1, MDH1, MDK, MDM2, ME2, MECOM, MED12, MED14, MED21, MED22, MED25, MEF2D, MEN1, MEST, METAP1, METTL23, METTL26, METTL4, METTL8, MFF, MGLL, MGRN1, MGST1, MICA, MICOS10, MIDEAS, MIEN1, MIGA2, MINDY1, MINDY2, MINK1, MITF, MKKS, MKNK1, MLXIP, MMGT1, MMP1, MMRN1, MNAT1, MOB1A, MOB2, MOB3A, MORC1, MORF4L1, MOV10, MPG, MPPE1, MPPED2, MRE11, MROH1, MROH8, MRPL14, MRPL28, MRPL33, MRPL37, MRPL42, MRPS34, MRPS6, MRS2, MSH3, MSRB1, MSRB2, MT-ATP6, MT-ND3, MT-ND4, MT-ND4L, MT1X, MT2A, MTA2, MTFR1, MTG2, MTLN, MTMR10, MTMR14, MTSS1, MVP, MX1, MX2, MYADM, MYCBP, MYD88, MYEOV, MYH9, MYL12A, MYL12B, MYL9, MYLIP, MYO1C, MYO1F, MYO5C, NAA10, NAA15, NAA38, NABP1, NAE1, NAPA, NBDY, NBEAL2, NCBP2AS2, NCBP2L, NCF1, NCKIPSD, NCOA4, NCOA5, NCSTN, NDST1, NDUFA1, NDUFAF3, NDUFB3, NDUFS8, NDUFV2, NEDD1, NEDD4, NEK1, NEK7, NEMF, NEXN, NFE2, NFIX, NFKBIA, NFU1, NFYB, NGLY1, NHLRC2, NID1, NIPSNAP3A, NIPSNAP3B, NIT2, NKAPD1, NKTR, NLRC5, NMD3, NME4, NOMO1, NOMO2, NOS1AP, NOSIP, NOTCH2, NR1D2, NR1H2, NSL1, NT5C, NUCB1, NUCB2, NUDT19, NUP160, NUP214, NUP62CL, NUS1, NXT1, NXT2, OAS1, OAS2, OAS3, OASL, OCIAD1, ODF2L, OGA, OGFR, OPA1, OR2B6, ORAI2, ORC3, ORC4, OS9, OSBP, OSBPL8, OSGIN2, OTOGL, OTUD5, OXR1, P2RX1, P2RX4, P2RY10, P2RY13, PAF1, PAIP2, PALM2AKAP2, PANK4, PARD6B, PARN, PARP10, PARP12, PARP14, PARP6, PARP9, PARPBP, PATL2, PBRM1, PCGF1, PCIF1, PCK2, PCNT, PCSK7, PDCD7, PDE2A, PDE6D, PDGFB, PDIA3, PDLIM2, PDS5A, PDS5B, PEAR1, PEDS1, PEX11B, PFDN2, PFKFB4, PFKL, PFKM, PFN1, PGS1, PHETA1, PHF1, PHF10, PHF13, PHF6, PIAS4, PIGA, PIGB, PIGK, PIGN, PIGT, PIK3CA, PIM1, PIM2, PIM3, PIN1, PIP4P1, PIP5K1C, PISD, PJA1, PKN2, PLAUR, PLCD4, PLD3, PLEKHA1, PLEKHJ1, PLEKHM2, PLS3, PLXNB3, PMF1, PML, PNPLA2, PNPLA8, POC1B, POLD4, POLDIP3, POLE3, POLK, POLL, POLR2B, POLR2E, POLR2J, POLR2K, POLR3G, POLR3GL, POMC, POT1, PPA2, PPCS, PPDPF, PPIL4, PPM1K, PPP1CA, PPP1R12C, PPP1R15A, PPP1R35, PPP1R3B, PPP2CB, PPP2R3C, PPP2R5A, PPP2R5E, PPP4C, PPP4R1, PPP6C, PPP6R1, PRELID1, PREPL, PRKAA1, PRKAB1, PRKACB, PRKAR1B, PRKAR2B, PRNP, PRR29, PRRC2A, PRRC2B, PRRT3, PRSS27, PSAP, PSENEN, PSIP1, PSMA6, PSMA7, PSMB10, PSMB3, PSMB6, PSMB8, PSMD1, PSMD9, PSME1, PSME4, PTAFR, PTBP1, PTCRA, PTDSS2, PTGER3, PTGES2, PTGES3, PTGIR, PTK2B, PTP4A2, PTP4A3, PTPN18, PTPN4, PTPN6, PTPN9, PTPRN, PYGB, PYM1, QPCT, QSOX1, QTMAN, R3HDM4, RAB10, RAB11A, RAB11FIP3, RAB13, RAB1B, RAB21, RAB33A, RAB38, RAB5C, RAB6B, RAB6C, RABGAP1L, RABL3, RAC2, RAD18, RADIL, RALY, RANBP10, RANBP3, RAP1GDS1, RAPGEF5, RARA, RARG, RARRES1, RASGEF1B, RASGRP2, RBAK, RBBP6, RBCK1, RBL2, RBM14, RBM42, RBM43, RBPJ, RCAN1, RDX, RECQL, REST, RET, RETREG1, RFC1, RFX1, RFXANK, RGS14, RGS3, RGS9, RHBDD2, RHOC, RHOG, RHOT1, RIC8A, RIMOC1, RIOK3, RIPK2, RIPOR1, RIPOR3, RMDN1, RNASEK, RNF122, RNF13, RNF149, RNF169, RNF181, RNF19B, RNF216, RNF32, RNH1, RNPC3, RO60, ROCK1, ROCK2, ROGDI, RPA1, RPA3, RPAP3, RPL21, RPL39, RPL5, RPL7, RPL9, RPS12, RPS25, RPS27A, RPS3A, RPUSD1, RSAD2, RSPH1, RSRP1, RTN4, RUVBL2, RWDD1, RWDD4, RXYLT1, S100A10, S100A6, S100A9, S1PR4, SAR1A, SART1, SBNO2, SCAMP1, SCAMP4, SCAND1, SCAPER, SCCPDH, SCFD1, SCLT1, SCN1B, SCYL1, SDAD1, SDF4, SEC11A, SEC14L2, SEC14L5, SEC31A, SEC63, SECISBP2, SELENOI, SELENON, SELPLG, SEM1, SEMA4A, SENP6, SENP7, SERF2, SERINC1, SERPINE1, SERPING1, SESTD1, SET, SETD9, SFMBT2, SFXN5, SGO1, SH2D1A, SH3BGRL, SH3BGRL3, SH3BP5L, SH3GL1, SHARPIN, SHC1, SHFL, SHISA5, SHLD3, SHOC2, SHPRH, SIAH2, SIRT2, SIVA1, SKIC3, SLC10A3, SLC11A1, SLC1A5, SLC20A2, SLC22A23, SLC25A15, SLC25A16, SLC25A37, SLC35A5, SLC38A10, SLC38A12, SLC38A2, SLC39A3, SLC39A7, SLC3A2, SLC44A2, SLC66A3, SLC67A1, SLC6A6, SLC7A5, SLC9A6, SLTM, SLU7, SMARCA5, SMARCC1, SMC6, SMCR8, SMG6, SMIM8, SMNDC1, SMOX, SMU1, SMURF1, SNAPC5, SNRNP27, SNRNP48, SNTB1, SNX13, SNX3, SNX4, SOAT1, SOCS4, SP110, SP2, SPACA9, SPC25, SPDL1, SPHK1, SPMIP4, SPPL2A, SPPL2B, SPPL3, SPSB1, SPTB, SPX, SQSTM1, SRBD1, SRC, SRP14, SRRM2, SRSF6, SRXN1, SSR1, SSR3, ST3GAL1, ST6GAL1, ST7, ST8SIA6, STAG1, STAG2, STARD10, STARD3, STAT1, STAT2, STAU2, STK26, STK3, STK38L, STK40, STOML2, STRBP, STRN3, STX10, STX1A, STYX, SUCLA2, SUCO, SUGT1, SUMO1, SUOX, SUV39H1, SUZ12, SYNCRIP, TACC3, TAF2, TAF9, TAGLN2, TALDO1, TANGO2, TAOK2, TAP1, TAPBP, TAPBPL, TAPT1, TAS2R14, TASOR, TASOR2, TAX1BP1, TBC1D13, TBC1D15, TBC1D20, TBC1D22A, TBC1D31, TBC1D9B, TBCD, TBCEL, TBL1X, TBXA2R, TCEANC2, TCF7L2, TDRD3, TDRP, TENT2, TFPT, TGFB1I1, TGFB2, TGS1, THAP12, THBD, THEMIS2, THOC2, THOC7, TICAM1, TIFA, TIMCC, TIMM10, TIMP1, TIRAP, TKTL1, TLE3, TLN1, TM9SF3, TMCC2, TMED1, TMED2, TMEM106B, TMEM115, TMEM116, TMEM120A, TMEM123, TMEM126B, TMEM134, TMEM140, TMEM14C, TMEM154, TMEM163, TMEM167A, TMEM167B, TMEM170B, TMEM219, TMEM222, TMEM230, TMEM254, TMEM259, TMEM39B, TMEM40, TMEM45A, TMEM50A, TMEM50B, TMEM63A, TMEM68, TMEM80, TMEM86A, TMPPE, TMSB10, TMSB15A, TMUB2, TMX3, TNFRSF10C, TNFRSF14, TNFSF10, TNFSF13B, TNFSF18, TNPO2, TNRC6A, TOGARAM1, TOM1L2, TOMM20, TOP2B, TOX, TPD52, TPRA1, TRAK1, TRAM1, TRANK1, TRAPPC13, TRAPPC6B, TREML1, TRIM11, TRIM21, TRIM22, TRIM24, TRIM25, TRIM44, TRIM5, TRIM56, TRNT1, TRPM7, TRUB2, TSEN34, TSLIG1, TSLIG3C, TSN, TSPAN14, TSPAN15, TSPAN31, TSPAN6, TSPAN9, TSSC4, TTC19, TTC3, TTC39B, TTC9C, TUBA1B, TUBA1C, TUBA4A, TUBB4B, TUBB6, TUBD1, TUG1, TUT4, TWF2, TXN2, TYMP, TYROBP, U2AF2, UACA, UBA1, UBA2, UBA7, UBC, UBE2E3, UBE2I, UBE2L3, UBE2L6, UBE2O, UBE2Q2, UBE2V2, UBE3A, UBE3B, UBP1, UBR4, UBXN1, UBXN2B, UCHL5, UFL1, UFM1, UFSP2, UNC45A, UNK, UNKL, UPF2, UPF3B, UPP1, UPRT, UQCRB, UQCRC1, URI1, USF2, USP10, USP12, USP14, USP18, USP19, USP25, USP47, USP6NL, USP8, USPL1, VAMP2, VAMP3, VAMP7, VAPA, VAT1, VEZT, VMP1, VPS13C, VPS18, VPS26A, VPS28, VPS29, VPS35, VPS45, VPS54, VSIR, VTA1, VWA8, VWF, WAPL, WASHC3, WASHC5, WBP2, WDR1, WDR41, WDR43, WDR44, WDR46, WDR48, WEE1, WHAMM, WWP1, XAF1, XKR3, XPO1, XPOT, XRN2, XYLT2, YIF1B, YIPF2, YKT6, YME1L1, YPEL3, YPEL5, YWHAE, YWHAG, ZBED1, ZBED11, ZBTB16, ZBTB2, ZBTB7B, ZC3H12B, ZC3H15, ZC3H3, ZCRB1, ZDHHC12, ZDHHC15, ZDHHC2, ZFAND1, ZFAND2B, ZFC3H1, ZFP28, ZFP36, ZFPL1, ZMPSTE24, ZMYM4, ZMYND12, ZNF136, ZNF146, ZNF148, ZNF160, ZNF25, ZNF268, ZNF28, ZNF334, ZNF33A, ZNF346, ZNF347, ZNF367, ZNF385A, ZNF394, ZNF41, ZNF426, ZNF444, ZNF468, ZNF529, ZNF559, ZNF568, ZNF570, ZNF582, ZNF615, ZNF616, ZNF630, ZNF639, ZNF644, ZNF746, ZNF75D, ZNF765, ZNF800, ZNF83, ZNFX1, ZNG1A, ZNHIT1, ZNRF2, ZWILCH, ZYX, ZZEF1

Column: 9595651.f9.xlsx-Sheet1-Supplementary_Table_9_Hub_genes_in_the_turquoise_module_identified_by_WGCNA_analysis_GSE226147_geneModuleMembership_0_75_and_geneTraitSignificance_0_2
Genes (474): ABCA3, ABHD17A, ABLIM3, ABTB1, ACADM, ACD, ACTB, ACTN1, ACTN4, ACTR1A, ADRM1, AGBL5, AGPAT1, ALDOA, ANAPC11, ANK1, ANXA11, AP1B1, AP1M1, AP2A1, AP2M1, AP5S1, APBA3, ARAF, ARF1, ARF5, ARFGAP2, ARHGAP45, ARHGAP5, ARHGAP6, ARHGDIA, ARID1A, ARIH2, ARPC1B, ARPC4, ARRB1, ARSA, ATG9A, ATOSB, ATP2A3, ATP5F1E, ATP5MK, ATP6V0D1, AUP1, AURKAIP1, B3GALT4, BAD, BAZ2A, BBIP1, BBLN, BCAP31, BCKDK, BCL2L1, BCL7B, BLOC1S1, BNIP2, BSCL2, BSDC1, BSG, C11orf58, C11orf68, C19orf25, C21orf58, C6orf47, CALCOCO1, CALM2, CALM3, CAMTA2, CAPN1, CAPZB, CCDC85B, CCL5, CCND3, CCNJL, CCT8, CD99, CDC37, CDIPT, CDK16, CDK2AP2, CDKN1A, CENPT, CEP162, CHMP1A, CHMP5, CHMP6, CHST12, CHTF8, CIC, CLIP2, CLTB, CLU, CMTM5, CNP, CNPPD1, CNPY3, COASY, COMMD5, COPE, COPS2, CORO1B, COX6B1, CPNE1, CPNE5, CPTP, CRAT, CSK, CST3, CTDSP1, CTDSP2, CTSA, CTSD, CTTN, CYB5R3, CYBC1, CYTH2, DAPK3, DBN1, DBNL, DDX41, DGCR2, DMTN, DNAJC4, DNM2, DNM3, DOK1, DOK2, DOK3, DPP9, EAF2, ECE1, EDF1, EGFL7, EHD1, EHD2, EIF4G1, EMILIN1, ENKUR, ENO1, EPN1, EPOR, ERP29, F2RL3, FAAP20, FAM3A, FAU, FAXDC2, FBXW5, FER, FERMT3, FES, FKBP8, FLII, FLNA, FLOT1, FTH1, FTL, FURIN, FZR1, GABARAP, GAK, GAPDH, GAS2L1, GATA2, GATAD2A, GDI1, GET3, GMIP, GMPR, GNA15, GNAI2, GNL1, GNPTG, GORASP1, GP6, GP9, GPBP1, GPI, GPR108, GPR137, GPR180, GPX1, GPX4, GRAMD1A, GRB2, GRIPAP1, GRN, GSN, GTPBP1, GUCD1, GUK1, H3-3B, HCFC1, HCFC1R1, HDAC2, HDAC3, HDAC5, HDAC6, HGS, HIGD1A, HK1, HMG20B, HNRNPUL1, HPCAL1, HPS1, IDH2, IDH3G, IDS, IFT81, IKBKG, INPP5K, IQGAP2, ITFG1, ITGA2B, KATNB1, KBTBD2, KCNK6, KDM4B, KIAA0513, KIFC3, KLHL28, KMT2E, KPNA3, KXD1, LAMTOR4, LARP1, LASP1, LDLRAP1, LMAN2, LMNA, LRP10, LRRC41, LY6G6F, LYPLA2, MADD, MAF1, MAN2B1, MAP3K11, MAP4K2, MAP4K5, MAVS, MCM7, MCRIP1, MECP2, MED15, MEPCE, MFNG, MFSD2B, MIF4GD, MIGA2, MINK1, MOB1A, MOB2, MORF4L1, MPST, MRPL28, MRPL49, MRPS34, MYH9, MYO1C, NAA60, NAPA, NBEAL2, NCKIPSD, NCOA7, NDST1, NDUFAF3, NDUFB3, NECTIN2, NEDD1, NHERF1, NIT1, NKIRAS2, NOSIP, NR1H2, NRGN, NUCB1, NUMA1, NUTF2, OAZ1, OCIAD1, ORAI1, ORAI2, ORMDL3, P2RX1, PACS1, PAIP2, PCIF1, PDLIM7, PDS5B, PEDS1, PFKL, PGD, PIAS4, PIP5K1C, PKM, PLEKHJ1, PLEKHO1, PLIN3, POLD4, POLK, POLL, POLR2A, PPCS, PPP1CA, PPP2R1A, PPP4C, PPP6C, PPP6R3, PRCC, PRKAA1, PRKACB, PRKCSH, PSMB10, PSMB8, PSMC4, PSMD2, PTBP1, PTDSS2, PTGIR, PTP4A3, PTPN18, R3HDM4, RAB11A, RAB11B, RAB18, RAB1B, RAB37, RABAC1, RALY, RAP1GDS1, RASA3, RBM42, RCHY1, RDX, RELA, RHOC, RHOG, RHOT2, RIC8A, RILP, RIMOC1, RIOK3, RNH1, RNPS1, ROCK1, RPAP3, RPS15, RPS6KB2, RTN2, RUVBL2, SCAMP2, SCYL1, SDF4, SEM1, SENP7, SERF2, SERINC1, SF3A2, SGTA, SH3BGRL3, SHARPIN, SHC1, SHKBP1, SIRT2, SLA2, SLC10A3, SLC35E2B, SLC35H1, SLC38A12, SLC39A3, SLC44A2, SNRPB, SNX17, SNX21, SP2, SPHK1, SPINT2, SPTB, SQSTM1, SRC, SRSF10, SSNA1, SSR4, SSX2IP, STAG2, STIM1, STK17A, STK40, STRN4, STUB1, STX1A, STXBP2, SUMO1, SUPT5H, SURF4, SZRD1, TAGLN2, TALDO1, TANGO2, TAPBP, TAX1BP1, TAX1BP3, TBC1D13, TBC1D15, TBC1D17, TBC1D20, TBC1D22A, TBC1D23, TBC1D25, TBC1D9B, TBXA2R, TCF25, TCTA, TGFB1I1, TIMM17B, TIMP1, TLN1, TMBIM1, TMEM127, TMEM129, TMEM175, TMEM185A, TMEM219, TMEM63A, TMUB2, TNFRSF14, TOLLIP, TPI1, TPST2, TRAF7, TRAPPC6B, TREML1, TSPAN14, TSPAN9, TSSC4, TUBA1B, TUBA8, TUBB4B, TWF2, U2AF2, UBA1, UBA7, UBB, UBE2J2, UBE2O, UBL4A, UBXN6, UNC13D, UNC45A, UQCRB, USP22, VAPA, VCP, VPS28, VPS37B, WAPL, WBP1L, WBP2, WDR13, WDR45, WIPI2, XRN1, YIF1B, YIPF3, YWHAZ, ZDHHC12, ZER1, ZFAND2B, ZNF148, ZNF33A, ZNF524, ZNF688, ZYX
